Paper: PMC6451803
Source: Rummagene, which extracts columns of genes from supplementary tables. Genes are given as human symbols even where the study used another organism, and not in the table's order.

Column: BMRI2019-3526407.nxml--Terms
Caption: of dysregulated RNAs and the OS of patients with CCA. As shown in Tables 2–**4**  DEmRNAs related to overall survival timelowerGCNT4PYGBDDX4PIWIL4COL4A3ANO9INSL3FUT4HSPB9C16orf96CST1GOLGA7BGAD1MLLT3TECTBRTBDNCYP26A1ABCA3CXCL12GOLGA8MSOHLH1FSCN2GRID2IPPRICKLE1LGALS9BUCN2NCK2GDNFGUCA2AMACC1
Genes (30): ABCA3, ANO9, C16orf96, COL4A3, CST1, CXCL12, CYP26A1, DDX4, FSCN2, FUT4, GAD1, GCNT4, GDNF, GOLGA7B, GOLGA8M, GRID2IP, GUCA2A, HSPB9, INSL3, LGALS9B, MACC1, MLLT3, NCK2, PIWIL4, PRICKLE1, PYGB, RTBDN, SOHLH1, TECTB, UCN2
